Source: Rummagene, which extracts columns of genes from supplementary tables. Genes are given as human symbols even where the study used another organism, and not in the table's order.

Genes (170): FLT3, GPX7, IL1R2, ATG9B, MX1, HAPLN1, SMAD5, SOD2, IL10RB, GDF2, IL18, CCT3, CDKN2B, CXCL3, PIDD1, PTK2, STAT1, CCL3, HEY1, FOXP3, XPA, KLF10, IL10, NOD2, CD74, IL6R, CDKN2D, LAMB3, TLR4, GADD45B, SLC2A1, RECQL4, SMURF1, TLR9, CITED2, SOCS1, SPP1, TRAF6, IL1R1, CHD8, ID1, MYC, SPTAN1, FTH1, SMAD2, TXN, RAG2, KAT5, LAMA1, IRAK2, BAG3, LTB, PYCARD, NRP2, PTPN11, DAPK1, ITGAX, CXCL9, CYP2E1, BCL2L2, BIRC3, MBL2, SETD6, HSPA4, USF1, IL2, MMP2, TNFRSF8, MAP2K3, PRMT6, IFIH1, VEGFA, GSTO1, IL5, MAPK8IP3, ZEB2, MSX2, CXCL12, GPX6, PDK1, SOCS5, CASP9, CCL7, NR4A3, NCAM1, BBC3, IL10RA, PRKDC, FGF6, GATA3, RIPK1, HDAC10, JAK1, CLU, P2RX7, CD70, IFNGR1, MMP9, IL17RE, TNFAIP3, CRIPTO, TP53, CDK2, PRKCD, ITGA4, PTPRC, IL17A, NFKBIA, HMOX1, NAMPT, CTLA4, DNAJB12, RELB, IRF7, ATG9A, UBE2N, CXCR5, CHRD, DNAJB13, TLR2, ENG, IL17D, HES1, STAT5B, BNIP3L, CR2, RORB, BRD7, TICAM1, DYRK2, NME1, HMGB1, TLR6, TNF, CCNC, RELT, CRP, IRAK1, IL1B, PML, RAG1, NFKB1, CHGA, LRG1, CXCL5, RAD51, SLC9A3, MYD88, SOCS4, EIF5B, ERAP1, RELA, PCGF5, FAS, IL1RN, CD86, STAT3, IL23A, IL2RA, IL4, HSPA9, IFNA2, PIK3R4, IL12B, IL6, FASLG, TLR5, BCL2L1, IFNA4, TLR7
Column: jci-132-159283-s101.csv--Unnamed_11
Caption: Supplemental table 1

Genes (144): DNAJB14, YY1, IL23R, LYN, PRLR, IL17F, PFKFB3, EGR1, NFKB1, SMAD3, DPF2, STAT1, LAMC1, DPP4, KLF10, NOS3, GABARAP, CHD9, MYOD1, LGALS3, CFLAR, TXNRD1, IL6, FEM1B, IKBKB, FASLG, ICAM1, FGFR3, KLRD1, BAG4, MCL1, SCD, TGFB1, DNAJB4, MMP2, IL7, COL1A1, IL1R2, POU2F2, TNFRSF25, IFNAR1, TOLLIP, HMOX1, TLR4, BIRC3, IL1R1, SSTR2, RBL1, CARD10, MYD88, CREG1, UBE2V1, NEK2, TP53, TNFSF8, IRF1, PELI1, RELA, PCGF6, GSC, PTPRC, HOPX, VEGFA, CCL8, SPI1, MBD4, COL18A1, MAPK9, BNIP2, BECN1, IDH1, BRD8, CXCL1, FOXI1, IL2RA, TLR6, COL4A3, SETD7, GCLC, ETFA, MECOM, HDAC11, RPS6KB1, LAMA1, SLC11A1, RARA, IFNB1, STAT3, IL4, MAP2K6, STAT5B, IRAK2, IL1B, TLR7, ITGB1, MAP3K1, MAP3K7, SOD3, PIAS3, IL6ST, TNFRSF8, SOCS5, TNFSF11, SMAD6, BCL10, PECAM1, GDF3, TGFBI, GPX7, ITGA5, CCND1, TLR8, HDAC9, JMJD6, IL13, SUGT1, CHEK1, CCL4, TNFRSF9, CD8A, MADD, MIF, LAT, IL7R, TNF, NME2, SLC25A4, RELB, IL2, HSPA5, PRMT7, IL15, IL21, PANX1, TNFRSF1A, IFIT1, IL1A, KAT8, IL10RA, IL12B, HSPA1A, NLRP5, CCT4, IL4R
Column: jci-132-159283-s101.csv--Unnamed_12
Caption: Supplemental table 1

Genes (131): IFNG, FASTK, IFNB1, ICOSLG, NFATC2, ODC1, FADD, TPO, FOXM1, REL, ITGB2, PRMT8, CCT5, PHC1, VEGFD, SNAI1, MECOM, GDF5, CHEK1, LIFR, IL27, TGFBRAP1, TNFSF14, TNFSF9, TGFB1, GCLM, TLR8, BNIP3, MYC, IL23A, NME4, TLR6, IL6R, RAD21, PDCD1, COL1A2, CRADD, THBS1, KAT7, TNFRSF8, TNFRSF1B, VCAM1, LAMA2, PTGS2, GABARAP, GABARAPL2, KMT5A, IL1B, MBD1, CASP1, TSHR, JUN, IRF3, TLR7, SMAD2, IL4, NQO1, XBP1, JAK2, RAC1, FCGRT, MAPK1, IL10RB, UCP2, IL15, IL9, MPO, COL4A3, IFNAR2, DNAJB5, STAT3, NOD2, GSK3B, LRRC32, TMEM74, BRDT, SPARC, IL1RN, BID, IL12RB1, TIMP1, MSH6, GALNT5, FLOT2, TANK, TLR1, PPID, MAP3K7, PGLYRP1, SMAD1, IL12A, TNF, SP1, PTK2, IL21, FLT3, TRAF2, TLR9, TRADD, RHOA, BIRC5, IKBKG, LOX, LTA, TNFSF10, IL10, NLRP6, STAT5B, ITGA2, CHEK2, HERPUD1, ANGPT1, ITGAE, TNFRSF13B, CYCS, MAPK8, BCL2, MMP3, CSF2, IFIT2, IL18, CCL5, BCL2L11, RB1, CCND2, CXCR2, PFKFB4, MYD88, NT5E, NAMPT, SMAD4
Column: jci-132-159283-s101.csv--Unnamed_13
Caption: Supplemental table 1

Genes (111): ANGPT2, BNIP3, CCND3, DNAJB6, TNFRSF9, SMAD3, GABARAPL1, KLF17, PRDX1, IL12RB2, SETDB2, GPX1, NLRP3, IFNG, TNFRSF1A, TNFRSF13C, LAMA3, LTA, ITGA3, CCT6A, PFKL, MAPK14, ST13, TNFRSF4, BRPF1, PYCARD, IL7R, PGF, TNFRSF14, SOCS2, MAPK9, TGIF1, TNFSF14, RUNX1, KAT6A, NGF, IRF4, IL12B, BCL2L13, IL4, SERPINB2, IL11, PDGFB, TEK, IL2, ID1, TLR9, OSMR, CRHR2, KLF10, LY96, IL6, TLR8, STAT6, IL2RA, THBS1, PCBP4, TRAF2, TNFSF4, FST, TNC, MMP9, CXCL1, CHEK2, ING4, IGF1, RAN, IFNB1, PNN, OSM, IL1B, TLR3, ST6GAL1, PIDD1, MMP7, ULK2, IL18, GDF6, HSP90AA1, NFKB1, TIMP1, CYP4B1, PERP, IFRD1, BNIP3L, CASP14, ITGAL, IRF7, GRB2, NCOA3, SMAD5, SOCS1, MAPK8, RIPK2, BNIP2, RAB24, IL1R1, IFIT3, E2F1, PTPRC, PHC2, TICAM1, MSX2, SETDB1, DIABLO, GATA3, TBKBP1, IL3, IL17A, ITGB3, FLT1
Column: jci-132-159283-s101.csv--Unnamed_14
Caption: Supplemental table 1

Genes (109): HSPBAP1, IL1A, TNFSF11, RORA, IGF1, CCL7, STAT6, PKD2, MAPK3, CXCR2, UVRAG, RIPK2, ITGA1, VEGFA, NDUFA13, IFITM1, MAP3K1, MSX2, ITGB4, IGF1R, TRADD, NFKB1, MYC, CASP2, BRPF3, CKS1B, TNFSF13B, IL13RA1, CASP3, SET, DNAJB7, LAG3, IL33, BCLAF1, PF4, PRDX2, IL2, SMAD7, TNFSF8, TNFSF14, IRF4, TNFSF10, ADGRB1, MAPK8, GLMN, E2F3, TICAM1, HGF, SHC1, TLR4, IL15, NGFR, PLG, IL2RG, TRAF3, TNFRSF10B, LAMB2, JAK1, RING1, PIM1, CYP7A1, KAT6B, LTA, TAPBP, SHH, LY86, KMT5B, RNF128, NLRX1, TIMP2, TLR9, PFKP, PGF, IL6, SMAD5, MADD, SOCS5, SOCS3, EIF2AK3, ITGAM, INHA, GDF7, CCNE1, SMYD1, TCP1, ITGA2, IL12B, PML, IL13, MAP2K6, IL2RA, MMP8, DNAJB9, TRAF2, MAPK9, IRAK1, CXCL10, GABARAPL2, BCL2L1, GPX2, IRF3, BNIP3, MS4A1, IL5, FN1, PLAU, IKBKB, STAT1, CCT6B
Column: jci-132-159283-s101.csv--Unnamed_15
Caption: Supplemental table 1

Genes (95): PGAM1, LY96, TNFRSF4, PTPRC, ST6GAL1, IRGM, IRF5, PTGS2, JAK3, DDIT3, IRF3, PRDX6, RORC, IL21, CASP4, SYK, IGF1, ETS1, PDCD6, GPX3, TNFSF10, CCT7, HPSE, BEX3, IL15, SMC1A, CCL8, ITGA4, CASP8, IL6, IL20RA, TXNIP, BRWD1, PTCH1, MYOD1, MITF, TNFRSF9, IFITM2, BNIP3L, SOD2, IL1B, IGFBP3, TICAM2, HEY1, STAT3, NCK1, MYD88, PLAU, CD40LG, SOX4, CYP7B1, TGFB2, TIMP3, RNF2, SPP1, MMP9, ITGAV, F2, TNFRSF1A, MAPK8, LTBR, SOCS3, NGFR, NCOA1, IL4R, IKBKG, SRC, JPH3, NOD1, LCK, LAMB3, IL2, MAP3K7, NSD2, TRAF6, JAK2, DNAJB8, BID, COL18A1, DNAJC1, TBX21, SMAD6, IL4, TLR6, BCL2L10, INHBA, SFN, MYC, SELL, TRAF5, CXCL12, TLR3, THBS1, CCNF, SMYD3
Column: jci-132-159283-s101.csv--Unnamed_16
Caption: Supplemental table 1

Genes (81): F2R, SUZ12, LAMC1, TLR9, IL2RA, ITGB3, IL5, SOD1, TLR4, DST, ITGB1, TLR7, IRF7, PDCD1LG2, MAP1LC3A, STAT5A, IFITM3, BIK, CASP6, NFIB, SERPINE1, MAPK8, TRAF6, JUN, HEY2, TP53, IL6, MMP9, IL17A, NFKBIA, NOD2, CD40LG, TYK2, BEX3, GPX4, PARP1, IL22, KCNIP1, TNF, NCOA3, RUNX1, RAD21, JAK1, STAG1, MAP3K7, ING1, TIRAP, PRKCA, BRWD3, CDC20, MYD88, SP1, IL27, BCL2L2, TNFRSF1B, TGFBR2, IL6ST, SOCS3, CDKN1B, CXCL2, CRYAA, PRPF4, NFKB1, STAT1, SMO, CFLAR, ITGA6, JUNB, DNAJC4, NOD1, FOXO4, IL1A, PGK1, NOG, SUV39H1, IL21R, PTGS2, FLT1, TNFRSF8, ETS2, DNAJB9
Column: jci-132-159283-s101.csv--Unnamed_17
Caption: Supplemental table 1

Genes (71): CDKN2A, CIDEA, CDC25C, NOS2, SELE, SOD2, CFLAR, HIP1, GPX5, CX3CL1, POSTN, MAF, DNAJC1, TLR8, RIPK1, MDM2, CASP8, TOLLIP, HIF1A, PKM, PGLYRP1, PDGFA, ZMYND8, JUN, TNFSF10, BDNF, ITGB2, IL1B, TGFB1I1, BNIP1, JAG1, STAT5B, IL23A, STAT3, MAG, RHOA, TPO, NFKB2, VEGFA, NFKBIA, MBL2, GADD45A, IL2RB, TNF, UTS2, FLT3LG, S1PR1, INSR, MEF2A, PPARA, MAP2K6, PRKCQ, MAP1LC3B, IL7, STMN1, NCOA6, ITGB1, DNAJC5, NFKB1, TGFB3, CRYAB, TGFB2, TNFRSF10B, NQO1, IL18, IL22RA2, ITGAM, IRF1, RIPK3, NCK1, TP53
Column: jci-132-159283-s101.csv--Unnamed_18
Caption: Supplemental table 1

Genes (65): PTPRC, CDC6, HSF1, TSC22D1, BNIP3, MX1, KIT, TGFBI, RIPK2, TXNRD2, RGS19, CD40, PIN1, SPN, TNFRSF14, IL1RN, PTGS2, ITGB3, DAD1, SELP, TGFB1, IRF3, TNFRSF4, GPX6, NFKBIA, TGFBR2, HUS1, TGFBR1, TNFRSF1A, IL1A, DNAJC10, STAT5B, XIAP, MPL, CLN3, SOCS1, TERF1, KDR, HSPE1, BECN1, ZEB1, IRF2, CXCL1, RARA, SLC2A1, TNFSF11, RB1, SH2D1A, TNFSF4, IFNLR1, IFNG, PLG, RHOB, JUNB, LY96, DNAJC6, TYK2, DAPK1, IL31, MAPK14, NR3C1, NFATC1, NR4A2, IRF4, IL25
Column: jci-132-159283-s101.csv--Unnamed_19
Caption: Supplemental table 1

Genes (55): CD70, PARP2, PRL, RIPK2, DAPK1, ULK1, RELA, NOS2, BFAR, DFFA, DNAJC7, MS4A1, IL2RB, RIPK3, NFKBIB, CXCL10, TNFSF13, DNAJC11, NFKB1, IL4, IL27, PRKCQ, IRF7, RBL2, TNFRSF17, PTGS2, IL10, MYC, SOCS3, TNFRSF1B, BNIP3L, SLC2A3, STAT3, NR3C1, LEP, MORC3, RUNX1, S100A8, TNFRSF8, TGFB2, TIMP3, NFATC2, IL1B, IFNB1, CTSB, HSF2, IRF4, MYOCD, GPX7, WEE1, ITGB4, THBS1, TNF, MAD2L1, IL2
Column: jci-132-159283-s101.csv--Unnamed_20
Caption: Supplemental table 1

Genes (57): TPI1, IL12A, DNAJC8, STAT3, THBS2, IFT57, IRF9, PDGFB, CXCL11, RIPK1, IL2, STAT1, MMP14, IL3, HSF4, TICAM1, CXCR4, TNFRSF1B, MAPK1, MAP3K7, NFKBIL1, MDK, TLR1, TNF, RIPK2, DNAJC12, NOS3, SPP1, MUC1, GSR, PTHLH, RNH1, NFATC3, SHH, IL5, BOK, PCGF2, CIDEB, PVR, CDK4, PDGFRA, MYC, TNFRSF25, THY1, SOX4, MDM2, TP53, RAG1, XIAP, TNFSF4, IL4, BIRC2, FAS, PTPRC, IL2RG, TNFSF13B, WIPI1
Column: jci-132-159283-s101.csv--Unnamed_21
Caption: Supplemental table 1

Genes (52): DNAJC13, BIRC3, MSH2, SOCS1, TNFRSF25, NFRKB, TLR2, CDK6, SERPINE1, TNFRSF10B, STAT4, PCNA, TLR8, CASP1, MMP15, HSPH1, CRADD, TNFRSF13C, MAPK8, IL4, RAB25, IL3RA, SREBF2, THBS3, TNFRSF1B, SERPINC1, NRP1, NFKB1, PTK2B, IL12B, ISG15, TYK2, TBK1, GSS, PECAM1, TNFSF14, PRLR, DNAJC9, STAT1, MCL1, IL21, TWIST1, TNFSF4, IL6, DAPK1, MAPK1, SPP1, CXCL12, IGF1R, LCK, NTRK2, SOX4
Column: jci-132-159283-s101.csv--Unnamed_22
Caption: Supplemental table 1

Genes (50): MAPK11, IL4R, TP53, TLR3, LTA, PROM1, PTGS1, NOL3, MBL2, TNFRSF25, VEGFA, IL10, CDKN1A, NHLH2, PTPRC, VTN, IL22, IL5, TNFSF13B, BHLHE40, VAV1, TGFB1I1, SERPINE1, TLR4, TBK1, PFDN1, FADD, NBN, CASP2, TNF, TNFRSF4, NRP2, BIRC5, MTCH1, S100A7A, ISG20, NCAM1, DNAJC14, IL7R, CXCL13, IL16, HMOX1, TLR9, YY1, EIF2AK3, TNFSF10, PIK3CA, PPARA, STAT5A, TGFB2
Column: jci-132-159283-s101.csv--Unnamed_23
Caption: Supplemental table 1

Genes (42): CASP3, TRADD, SPATA2, IL23A, REL, CKS1B, TLR4, TNFSF10, LTB, HSPA1A, PLAU, DNAJC15, MAPK12, NCAM2, JAK2, SERPINF1, SHH, TNFSF14, TRAF3, TNFRSF8, FASLG, FADD, MYC, WAS, STAT6, HMOX2, MPO, PTPRC, PFDN2, IL2, IL6, LEP, PDGFA, BIRC6, TLR6, PTPRJ, TP53, IL6R, TICAM1, NOTCH1, NOTCH2, LHX4
Column: jci-132-159283-s101.csv--Unnamed_24
Caption: Supplemental table 1

Genes (42): QKI, THY1, E2F1, TNFRSF1A, RELA, PKD1, FAS, MCL1, STAT3, CASP4, MAPK13, TNF, TYK2, MX1, PDGFB, TRAF3, SYK, SIL1, HSPA12A, IL24, TXNIP, TNFSF10, IL6ST, SOX4, TRAF2, TSC22D1, STAB1, SYCP2, RBL1, DNAJC16, NLRC4, GADD45A, CXCL5, TNFSF15, PECAM1, TRAF6, BIRC7, TLR6, IL9, IDH1, IL6, LTA
Column: jci-132-159283-s101.csv--Unnamed_25
Caption: Supplemental table 1

Genes (39): XIAP, RASA1, TNF, SELE, CXCL9, TRAF6, THBS1, CASP6, TBX21, MPO, LTBR, MX2, MYD88, TGFBI, PMP22, TGFB1, STAT6, SERPINB2, TP53, TICAM1, MACO1, TGFB2, PGF, TCP1, MAPK3, MIF, TNFSF10, PRF1, E2F2, TRADD, HSPA1A, IL3, IL7R, TRAF3, HDAC1, BNIP1, DNAJC17, TLR9, WFS1
Column: jci-132-159283-s101.csv--Unnamed_26
Caption: Supplemental table 1

Genes (30): TGFBR2, MAPK8, PTGER2, TNFAIP3, NOD1, TBX21, THBS2, TGFB1, SELL, IL9R, HTT, PTN, HSPA1L, TNF, CASP8, NFKB1, NQO1, TRAF2, MYD88, DNAJC18, BNIP2, SERPINE1, TXNL4B, IL4, TRAF6, NLRP12, E2F3, PPM1D, RHOB, TOR1A
Column: jci-132-159283-s101.csv--Unnamed_27
Caption: Supplemental table 1

Genes (27): IL5, SELP, PARK7, CASP12, PYCARD, DNAJC19, TNFRSF1A, E2F4, RAD9A, TEK, BNIP3, PTGS2, SIRT1, THBS1, HSPA2, NFKBIA, TNFSF10, LEPR, TIE1, RNASE4, TNF, NFKB1, MAPK9, TGFB1, NMI, NLRP2, IFNG
Column: jci-132-159283-s101.csv--Unnamed_28
Caption: Supplemental table 1

Genes (25): TRADD, RB1, TIMP1, RUNX1, LIFR, TGFB1, BRAF, TNF, TNFSF14, DNAJC3, PRDX1, CASP14, IGF1, NME5, IL6, HSPA4, TXNIP, TGFA, TNFSF11, STAT1, SPARC, GADD45A, NLRP3, NFKB1, SGCE
Column: jci-132-159283-s101.csv--Unnamed_29
Caption: Supplemental table 1

Genes (21): NFKBIA, PRDX2, NOD1, TNFSF10, CD2, IL7, TICAM1, SFN, CASP2, SHH, TNFRSF10B, VEGFA, MPL, TGFB1, ITGB1, SYT1, TIMP2, DNAJC4, HSPA5, NOL3, UBE2N
Column: jci-132-159283-s101.csv--Unnamed_30
Caption: Supplemental table 1

Genes (21): TNFSF10, TIMP3, TGFB2, PMAIP1, TRAF6, UBE2V1, POLB, CD27, TNFSF14, MAPK8, VCAM1, DNAJC5, OSMR, RAD9A, PRDX6, CBX4, SMAD5, HSPA8, OAS2, NFKBIB, IL9
Column: jci-132-159283-s101.csv--Unnamed_31
Caption: Supplemental table 1

Genes (18): PYCARD, TIMP4, HSPA9, LIF, TGFB3, TNFSF12, SMO, DNAJC5B, TNFSF8, SMC1A, PML, PEA15, PRNP, PRLR, MTOR, RAN, CD70, PRDX2
Column: jci-132-159283-s101.csv--Unnamed_32
Caption: Supplemental table 1

Genes (17): TNF, RELA, SOCS1, TSG101, CD27, TP53, CDKN1B, STAT1, TGFBR1, TNNI2, NFKB1, SPHK1, LTA, DNAJC5G, HSPB1, RB1, PSMB5
Column: jci-132-159283-s101.csv--Unnamed_33
Caption: Supplemental table 1

Genes (14): DNAJC6, TNFSF15, TNFSF12, RIPK2, SFN, TNNI3, OSM, CD40LG, STAT1, PIK3CG, HSPB2, TBX1, SOD1, CEBPB
Column: jci-132-159283-s101.csv--Unnamed_34
Caption: Supplemental table 1

Genes (16): HSPB3, CRIPTO, SQSTM1, MMP19, TNF, SHC1, SUGT1, CIDEC, VEGFA, CEBPB, TP53, STAT2, PRKAA1, DNAJC7, XIAP, TRAF1
Column: jci-132-159283-s101.csv--Unnamed_35
Caption: Supplemental table 1

Genes (15): PTEN, HSPD1, CNMD, VEGFB, TAP1, TAB1, TPO, CFDP1, TRAF2, DNAJC8, WARS2, TPD52L1, COL4A3, TNFSF10, SKP2
Column: jci-132-159283-s101.csv--Unnamed_36
Caption: Supplemental table 1

Genes (14): VCP, TLR3, VEGFC, TXN, HSPE1, WT1, SNCA, TAB2, TNFSF11, TFDP1, CFL1, DNAJC9, DAPK2, TRAF3
Column: jci-132-159283-s101.csv--Unnamed_37
Caption: Supplemental table 1

Genes (7): TXNIP, SQSTM1, SERPINH1, DAPK3, TIRAP, CFLAR, TLR7
Column: jci-132-159283-s101.csv--Unnamed_38
Caption: Supplemental table 1

Genes (5): TNF, DCC, TGFB1, TXNRD1, CRYAA
Column: jci-132-159283-s101.csv--Unnamed_39
Caption: Supplemental table 1

Genes (5): TGM2, DDX20, TXNRD2, CRYAB, TRAF6
Column: jci-132-159283-s101.csv--Unnamed_40
Caption: Supplemental table 1

Genes (5): TNF, UCP3, XIAP, DAD1, DEDD
Column: jci-132-159283-s101.csv--Unnamed_41
Caption: Supplemental table 1

Paper: PMC9525113 (part 2 of 2)
